Paper: PMC11645149 (part 3 of 4)
Gene lists read by software from the paper's tables and supplementary files (Rummagene). Names were converted to human gene symbols, whatever the organism studied; row order is not kept.

Column: jci-134-170953-s120.xlsx-Intrinsic_edges-HDAC1
Genes (623): AASDH, ABCE1, ACACB, ACADM, ACADVL, ACE, ACOX1, ACSBG2, ACSL1, ACSL3, ACSL4, ACSL5, ACTA1, ACTA2, ACTB, ACTG1, ACTG2, ACTN1, ACTN4, ADA, ADAR, ADCY8, AGA, AGT, AGTR1, AGXT2, AHCY, AHCYL1, AHR, AKT1, ALAS1, ALB, ALDH3A1, ALDH3A2, ALDOA, ALS2, ANAPC11, ANAPC4, ANK3, ANKRD45, ANPEP, ANXA2, ANXA5, AOC1, AP2A1, AP2M1, APC, APOA1, APOA4, APOB, APOL1, APP, ARG1, ARHGEF1, ARHGEF15, ARHGEF28, ARHGEF6, ARL2, ARPC1A, ARPC1B, ASPN, ASS1, ATG7, ATM, ATP5F1B, ATXN2, B2M, B4GALT7, BBOX1, BDNF, BECN1, BGN, BIN1, BMP2, BPTF, BRCA1, BST2, BTRC, C5AR1, C8A, CA8, CALD1, CALM2, CAMK2A, CAMK2B, CAMP, CANT1, CAPZB, CARM1, CASC3, CAT, CAV1, CBFB, CBLB, CCAR1, CCL2, CCND1, CCT4, CD28, CD2BP2, CD34, CD36, CD38, CD3G, CD44, CD55, CD59, CDA, CDC42, CDC5L, CDC73, CDH1, CDK1, CDKN1B, CDKN2A, CEP290, CFTR, CGA, CHI3L1, CKB, CKM, CLIP2, CLTA, CLTC, CMPK2, CNN2, COL4A5, COMMD3-BMI1, COPB1, COX8A, CPSF6, CPT1A, CPT1C, CPT2, CRAT, CREBBP, CRKL, CRP, CS, CST3, CTBP1, CTH, CTNNB1, CTNNBL1, CTNND1, CTSD, CTSL, CTSZ, CUL1, CXCL1, CXCL10, CXCL12, CXCL8, CYCS, CYFIP1, CYP1A1, DAB2, DBNL, DCTN1, DDOST, DDX5, DDX60, DECR1, DHX9, DICER1, DLG1, DLG4, DNMT1, DOCK4, DSE, DTX3L, DUT, DYNLL1, DYNLL2, EDN1, EEA1, EEF1A1, EEF1G, EGF, EGFR, EGR1, EHMT2, EIF2AK2, EIF3M, EIF4A3, EIF4E, EIF4G1, ELANE, ELAVL4, ENO3, EP300, EPHA4, EPS15, ERBB2, ESR1, EXOC4, EZR, F2, F5, FABP3, FASN, FAU, FBXO11, FBXO2, FCGR1A, FCGR2A, FGA, FGF2, FLNA, FLNB, FLNC, FN1, FNBP1, FOSL1, FOXP3, FST, FTH1, FUS, FYN, GAK, GAPDH, GAR1, GATA3, GBE1, GBF1, GDI2, GIPC1, GLDC, GMPS, GNL3, GNS, GP5, GPIHBP1, GRB2, GRIA1, GRIA2, GRIP1, GSK3B, GSTP1, GTF2E1, GTF2F1, GZMB, H2BC12L, H3-3B, H4C1, H4C6, HCK, HDAC1, HDAC4, HDAC6, HDLBP, HELZ2, HERC5, HGF, HIRA, HK1, HK2, HLA-A, HLA-B, HLA-C, HLA-DPA1, HLA-DPB1, HLA-DRB1, HMGA2, HNRNPA1, HNRNPH2, HP, HRAS, HRG, HSF1, HSP90AA1, HSP90AB1, HSP90B1, HSPA4, HSPA8, HSPG2, HTT, HUWE1, ICAM1, IDH1, IDH2, IDO1, IFI27, IFIH1, IFIT5, IFNAR1, IFNAR2, IFNG, IFNW1, IGF2, IL13, IL1B, IL6, IL7R, ILK, IMP3, INHA, INHBE, INS, IQGAP1, IRF1, IRF4, IRF6, IRF7, ISG15, ITGA1, ITGA11, ITGA2, ITGA3, ITGA4, ITGA5, ITGA6, ITGA8, ITGAV, ITGAX, ITGB1, ITGB2, ITGB3, ITGB5, ITPR3, ITSN1, ITSN2, JAK1, JUN, KARS1, KHDRBS1, KHSRP, KIF11, KIT, KLF5, KPNB1, KRAS, KRT19, KRT5, KTN1, LAMA2, LAP3, LCN2, LDB3, LDHA, LDHAL6B, LDLR, LEF1, LETM1, LGALS3, LIPC, LPA, LRPAP1, LRRC7, LYN, M6PR, MAGT1, MAP1B, MAPK1, MAPK10, MAPK14, MAPK3, MAPK8, MAPRE3, MCF2, MEN1, MGLL, MLEC, MME, MMP1, MMP9, MPO, MRPL1, MRTFA, MSN, MT-CO2, MT-CO3, MUSK, MX1, MX2, MYBPH, MYC, MYD88, MYH10, MYH11, MYH9, MYL1, MYL2, MYL4, MYL6, MYL7, MYL9, MYLIP, MYLK, MYO1F, MYO5A, MYO6, MYOCD, MYOF, MYOM2, NCAM1, NCSTN, NFKB1, NGF, NME1, NME1-NME2, NOS3, NOTCH1, NOTCH4, NPC2, NR0B2, NR1H4, NT5E, NTRK1, OAS1, OASL, OCRL, OLA1, ORM1, ORM2, OXA1L, P4HB, PAFAH1B1, PAK1, PAK2, PAK3, PARK7, PARP14, PCSK9, PDCD4, PDE6D, PDGFRA, PDGFRB, PECAM1, PEX11A, PEX5, PGM1, PGM3, PGM5, PGRMC1, PIK3C2A, PIK3CA, PIP4K2A, PKM, PLAUR, PLCG1, PLG, PLIN2, PML, PNLIP, POLE, POLR2A, POLR2E, PPARA, PPARGC1A, PPIL3, PPP1CA, PPP1CB, PPP1CC, PRCP, PRKACB, PRKN, PSMA1, PSMB8, PSMC2, PSMD1, PSMD14, PTBP1, PTEN, PTGES3, PTGS2, PTK2, PTK2B, PTPRC, PXN, PYCR1, QSOX1, RAB5C, RAB7A, RAC1, RACK1, RAN, RAP1B, RASSF5, RBBP6, RCN1, RELA, RETN, REXO4, RFC5, RHOA, RHOB, RHOC, RHOQ, RNASET2, ROCK1, ROCK2, RPL15, RPL26, RPL37A, RPL4, RPL8, RPN1, RPN2, RPS17, RPS18, RPS19, RPS27A, RPS3, RPS6KB1, RRP9, RSL24D1, RUNX2, S100A4, SCCPDH, SDC1, SDC4, SELL, SERPINB3, SERPINE1, SF1, SH3GL2, SIRT1, SLC7A11, SMAD4, SMARCC1, SMC2, SMC4, SMS, SMTN, SMURF1, SNAI1, SNAI2, SNAP25, SNRNP70, SNW1, SNX1, SNX2, SNX3, SNX5, SOCS1, SOCS3, SOD1, SORBS1, SORL1, SOX2, SP1, SP100, SPHK1, SPTAN1, SRC, SRSF11, SRSF2, STAT1, STAT2, STAT3, STAT4, STRAP, STUB1, SUMO1, SYMPK, SYT1, TBX21, TFRC, TGFB1, TGFB3, TGFBR2, THY1, TIAM1, TIMP1, TIMP2, TJP1, TKTL1, TLN1, TLR3, TNF, TNNI3, TNS1, TOLLIP, TP53, TPI1, TRAF3, TRIM2, TRIM21, TRIM24, TRIM25, TSG101, TSN, TST, TUBB6, TXNRD1, TYRP1, UBA1, UBA52, UBA6, UBA7, UBAC1, UBC, UBE2A, UBE3A, UBE3C, UBQLN2, UCP1, UNC45A, USH2A, USP10, USP18, USP2, USP9X, UTRN, VCL, VEGFA, VHL, VIM, VLDLR, VPS29, VPS35, VTI1B, WAS, WASL, WDR3, WDR48, WDR5, WDTC1, WNT5A, WWP1, YME1L1, ZYX

Column: jci-134-170953-s120.xlsx-Intrinsic_edges-HIST1H4F
Genes (647): AAAS, AASDH, ABCE1, ABI1, ACAA1, ACADM, ACE, ACOX1, ACSL3, ACSL4, ACSL6, ACTA1, ACTA2, ACTB, ACTG1, ACTN1, ACTN4, ACTR2, ACVR1, ACVR1C, ACVR2B, ADA, ADAR, ADCY8, ADD2, AGA, AGT, AGTR1, AGXT2, AHCY, AHCYL1, AHR, AKT1, ALDH3A2, ALDOA, ANAPC11, ANGPTL4, ANK3, ANOS1, ANPEP, ANXA2, AOC1, AP2A1, AP2M1, APBB1, APOA1, APOA4, APOB, APOC2, APOE, APOL1, APP, AR, ARF6, ARFGAP1, ARG1, ARHGEF1, ARHGEF12, ARHGEF15, ARHGEF28, ARL2, ARPC1A, ARPC3, ARPC5, ASB1, ASPN, ATG12, ATG7, ATP5F1B, ATXN2, AVP, AZU1, B2M, BDNF, BGN, BIN1, BPTF, BRCA1, BST2, CA8, CALD1, CALM2, CAMK2A, CAMK2B, CAP1, CAPZB, CARM1, CAT, CAV1, CBFB, CBL, CBLB, CCL2, CCL5, CCND1, CCT4, CCT8, CD34, CD3G, CD44, CD55, CD59, CDA, CDC42, CDC5L, CDH1, CDKN1B, CENPT, CEP290, CFTR, CGA, CGN, CHI3L1, CHRM2, CKB, CKM, CLIP2, CLTA, CLTC, CMPK2, CNN2, COL4A5, COPB1, COX5A, COX8A, CPSF6, CPT1C, CRKL, CRP, CST3, CTBP1, CTH, CTNNB1, CTNNBL1, CTSS, CTSZ, CTTN, CUL1, CUL7, CXCL1, CXCL10, CXCL12, CXCL8, CYCS, CYFIP1, CYP1B1, DAB2, DBNL, DCTN1, DDOST, DDX60, DECR1, DHX15, DHX16, DHX37, DHX9, DLG1, DLG4, DMD, DNM1, DNM2, DNMT1, DOCK4, DPYSL2, DSE, DTX3L, DVL2, DYNC1H1, DYNLL2, EEA1, EEF1G, EFNB1, EGF, EGFR, EGR1, EHHADH, EIF2AK2, EIF3L, EIF3M, EIF4A1, EIF4A3, EIF4E, EIF4G1, EIF4G3, EIF5B, ELANE, ELAVL1, ELAVL4, ENAH, ENO2, EP300, EPHB3, EPRS1, EPS15, EPS8, ERBB2, ESR1, EXOC3, EXOC6, EXOC8, EZH2, EZR, F2, F2RL2, FASN, FAU, FBL, FCGR1A, FCGR2A, FLNA, FLNB, FLNC, FN1, FNBP1, FOSL1, FOXP3, FRK, FSCN1, FSHB, FST, FTH1, FURIN, FUS, FYN, G6PD, GAB1, GAK, GAN, GAPDH, GAPVD1, GAR1, GBE1, GBF1, GDI2, GGH, GLDC, GMPS, GNA14, GNL3, GNS, GOLGA4, GP5, GRB2, GRIA1, GRIA2, GSK3B, GSTP1, GTF2E1, GTF2F1, H3-3B, H4C1, H4C6, HERC5, HIP1R, HIRA, HK1, HK2, HLA-A, HLA-B, HLA-C, HLA-G, HMGA2, HMMR, HNRNPA1, HNRNPH1, HNRNPK, HPSE, HRAS, HSF1, HSP90AA1, HSP90AB1, HSP90B1, HSPA4, HSPA8, HSPG2, IDH1, IDH2, IDO1, IFI27, IFIH1, IFIT2, IFIT3, IFIT5, IFITM3, IFNA17, IFNAR1, IFNAR2, IFNW1, IGF2R, IL13, IL1B, IL6, IL7R, ILK, IMP3, INHA, INHBE, IQGAP1, IRF1, IRF2, IRF3, IRF4, IRF6, IRF7, IRF8, IRS1, ISG15, ITCH, ITGA1, ITGA2, ITGA3, ITGA4, ITGA5, ITGA6, ITGAV, ITGB1, ITGB2, ITGB3, ITGB5, ITPR3, ITSN1, ITSN2, JAK1, JUN, JUP, KARS1, KAT5, KDR, KHSRP, KNG1, KPNB1, KRT19, KTN1, LAP3, LCAT, LCN2, LDHA, LDHAL6B, LDHB, LDLR, LETM1, LGALS3, LIMK1, LIPC, LPA, LPL, LRP2, LRRK2, M6PR, MAP1B, MAP2K4, MAP3K7, MAPK1, MAPK14, MAPK3, MAPK8, MCF2, ME1, MEN1, MME, MMP1, MMP13, MMP9, MPO, MRPL13, MRPL2, MSN, MT-CO2, MT-CO3, MT-ND1, MX1, MX2, MYBPC1, MYBPH, MYC, MYD88, MYH10, MYH11, MYH7B, MYH9, MYL1, MYL10, MYL11, MYL2, MYL6, MYL9, MYLIP, MYLK, MYO1C, MYO1F, MYO6, MYOCD, MYOF, MYOG, MYOM2, NCBP1, NCKAP1L, NCSTN, NEDD4, NEDD8, NFKB1, NGFR, NIT2, NME1, NME1-NME2, NODAL, NOS2, NOS3, NOTCH1, NOTCH4, NPC2, NPSR1, NR0B2, NR4A1, NT5E, NTRK1, NUCLEOLIN, NUMB, OAS1, OASL, OCRL, OLA1, ORM1, OS9, PA2G4, PAFAH1B1, PAK1, PAK2, PARD6A, PARK7, PCSK9, PDE6D, PDGFRA, PDK4, PECAM1, PEX5, PGLYRP1, PGM1, PGM3, PIK3C2A, PIK3CA, PIK3R1, PIN1, PIP4K2A, PIP4K2C, PKM, PLAUR, PLCG1, PLEC, PLOD3, PLS3, PNPLA2, POLE, POLE4, PPARA, PPARGC1A, PPBP, PPIL3, PPP1CA, PPP1CB, PPP1CC, PPP1R12A, PPWD1, PRCP, PRKCZ, PRKN, PRMT5, PRPF40A, PSMA7, PSMB2, PSMB8, PSMC2, PSMD1, PSMD14, PTEN, PTGES3, PTGS1, PTGS2, PTK2, PTK2B, PTPN2, PTPN6, PTPRC, PUF60, PXN, PYCR1, PYGB, QSOX1, RAB27A, RAB3B, RAB44, RAB5C, RAB7A, RABGEF1, RAC1, RAC2, RACK1, RANGAP1, RAP1B, RBBP6, RBM8A, RCN1, RELA, RETN, REXO4, RHOA, RHOB, RHOC, RHOF, RHOJ, RHOU, RIGI, RNASEL, RND1, RND3, RNF213, ROCK1, ROCK2, RPA2, RPL15, RPL24, RPL37A, RPN1, RPN2, RPS18, RPS27A, RSAD2, RUNX2, S100A4, SAMHD1, SCFD1, SEC61G, SEMA4D, SERPINE1, SF1, SH3GL2, SHB, SIRT1, SLBP, SLC27A2, SLC2A8, SLC9A3, SMAD4, SMC2, SMC4, SMN2, SMTN, SNAP25, SNAP91, SNX1, SNX2, SNX3, SNX9, SOCS1, SOCS3, SOD1, SORL1, SP1, SPHK1, SPTAN1, SQLE, SRC, SRSF2, SRSF9, STAT1, STAT2, STAT3, STAT4, STIP1, STRAP, STUB1, SUMO1, SYMPK, SYT1, TAB2, TACR1, TALDO1, TCP1, TF, TFRC, TGFB1, TGFB2, TGFB3, TGFBR2, TGFBRAP1, TIAM1, TIMP1, TIMP2, TJP1, TKTL1, TLN1, TLR3, TLR4, TNF, TOLLIP, TP53, TP53BP1, TPI1, TPM1, TPM4, TRAF3, TRAIP, TRIM21, TRIM24, TRIM25, TRIM63, TSN, TUBB6, TXNRD1, TYMS, TYRP1, UBA52, UBA6, UBA7, UBB, UBC, UBE3A, UBQLN2, UBR4, UNC45A, USP10, USP14, USP18, USP21, USP5, USP9X, UTRN, VAMP8, VCL, VEGFA, VIM, VLDLR, VNN1, VPS29, VPS35, VTN, WAS, WASL, WDR3, WDTC1, WNT5A, WWP1, XPC, YBX1, YME1L1, YWHAQ, ZYX

Column: jci-134-170953-s120.xlsx-159-PRNP
Genes (158): ABCA1, ABI3BP, ACSL4, ACTN2, ADM, AGPS, AKR1B1, ANK2, ANXA1, ANXA5, BCAT1, BCL2A1, BDNF, BIN1, BMP2, CALD1, CAV1, CCDC88A, CCL2, CCL20, CDH2, CDKN2A, CMPK2, CNN3, COL1A1, COL1A2, COL3A1, COL6A1, CSF3, CSPG4, CTSA, CTSC, CXCL10, CXCL2, CXCL3, CXCL8, DAB2, DCN, DDX60, DPP4, EGFR, EPAS1, F2R, F3, FABP5, FAP, FBN1, FGF2, FGFR1, FLNC, FN1, FOSL1, FSCN1, FST, FSTL1, FYN, GJA1, GK, GNAI1, GNB4, GNG11, GPNMB, GPX1, GREM1, GSTP1, HELZ2, HERC5, HLA-B, HMGA2, HSPA5, HSPA6, ICAM1, IFIH1, IFIT2, IFIT3, IFIT5, IGF2BP1, IGF2R, IL15, IL1B, IL6, IL7R, INA, ITGA1, ITGA4, LAMA1, LAMB1, LDHB, LGALS3BP, LIF, LIPA, LOX, LOXL2, LPAR1, LUM, MAP1B, MAP3K5, MGLL, MME, MMP1, MMP14, MMP2, MMP3, MRAS, MSN, MYL9, NAMPT, NEFL, NEFM, NID1, NKX3-1, NRG1, NT5E, OAS1, PARP14, PARP9, PHGDH, PLS3, PNPLA3, PSAT1, PSMB8, PSMB9, PTGS2, RAC2, RALA, RCN1, RIGI, RIN1, RND3, RSAD2, SERPINB2, SERPINE1, SERPINE2, SGCE, SLC2A3, SLC7A11, SNCA, SNX9, SOD2, SP100, SPARC, SRGN, SUN2, TFPI2, THBD, THY1, TLN1, TNFAIP6, TWIST1, TWIST2, UBE2L6, UCHL1, USP18, VCAN, VEGFA, VEGFC, VIM, WNT5A

Column: jci-134-170953-s120.xlsx-76-HIST1H4F
Genes (75): ABCE1, ACSL3, ACTN1, AHCY, ANXA2, ARL2, ATXN2, BST2, CALM2, CARM1, CD44, CD55, CD59, CLIP2, CNN2, COPB1, CPT1C, CUL1, CYCS, DDOST, DHX9, DNMT1, DTX3L, EEA1, EEF1G, EIF2AK2, EIF3M, GAR1, GBE1, GBF1, GNL3, HK1, HK2, IFI27, ILK, INHBE, ISG15, ITPR3, KHSRP, KPNB1, LCN2, LDHA, LDLR, LETM1, MT-CO2, MYH9, MYL6, MYOF, NPC2, OASL, PGM3, PLCG1, PSMD1, RAB7A, RAC1, RAP1B, REXO4, ROCK1, RPN1, RPN2, RUNX2, SMC2, SMC4, STAT1, SUMO1, SYMPK, TSN, TXNRD1, TYRP1, UBA6, UBQLN2, USP9X, VPS35, WDR3, ZYX

Column: jci-134-170953-s120.xlsx-567-AASDH
Genes (565): ABCE1, ABI1, ACAA1, ACADM, ACE, ACOX1, ACSBG2, ACSL1, ACSL3, ACSL4, ACSL5, ACSL6, ACTA1, ACTA2, ACTB, ACTG1, ACTG2, ACTN1, ACTN4, ACTR2, ACVR2B, ADA, ADAR, ADD2, AGT, AGTR1, AGXT2, AHR, AKT1, ALB, ALDOA, ANAPC11, ANGPTL4, ANK3, ANKRD45, ANPEP, ANXA5, APOA1, APOB, APOE, APP, AR, ARF6, ARG1, ARHGEF15, ARHGEF28, ARHGEF6, ARPC1A, ARPC3, ARPC5, ASS1, ATG12, ATG7, ATM, ATXN2, AVP, B2M, BDNF, BECN1, BGN, BIN1, BMP2, BRCA1, BST2, C5AR1, CALD1, CAMK2A, CAMK2B, CANT1, CAPZB, CARM1, CAT, CAV1, CBFB, CBL, CBLB, CCL2, CCL5, CCND1, CCT4, CD28, CD2BP2, CD34, CD38, CD3G, CD44, CD59, CDA, CDC42, CDC5L, CDH1, CDK1, CDKN1B, CDKN2A, CFTR, CHI3L1, CHRM2, CKB, CKM, CLTA, CLTC, CMPK2, CNN2, COL4A5, COMMD3-BMI1, COX8A, CPT1C, CREBBP, CRKL, CRP, CS, CST3, CTBP1, CTH, CTNNB1, CTNND1, CTSL, CTTN, CXCL1, CXCL10, CXCL12, CXCL8, CYFIP1, CYP1B1, DAB2, DBNL, DCTN1, DDX60, DECR1, DHX9, DICER1, DLG1, DLG4, DMD, DNM1, DNM2, DNMT1, DOCK4, DPYSL2, DSE, DTX3L, DUT, DVL2, DYNC1H1, DYNLL1, DYNLL2, EDN1, EEA1, EEF1A1, EEF1G, EGF, EGFR, EGR1, EIF2AK2, EIF3L, EIF3M, EIF4A1, EIF4A3, EIF4E, EIF4G3, ELANE, ELAVL1, ELAVL4, ENO2, ENO3, EP300, EPHA4, EPRS1, EPS15, EPS8, ERBB2, ESR1, EZH2, EZR, F2, F2RL2, F5, FASN, FBXO11, FCGR1A, FGA, FGF2, FLNA, FLNB, FLNC, FN1, FNBP1, FOSL1, FOXP3, FSCN1, FST, FTH1, FURIN, FUS, FYN, GAK, GAN, GAPDH, GAPVD1, GATA3, GBF1, GDI2, GGH, GIPC1, GLDC, GMPS, GNA14, GNAI3, GNS, GP5, GRB2, GRIA1, GRIA2, GRIP1, GSK3B, GSTP1, GTF2F1, H3-3B, H4C6, HCK, HDAC1, HELZ2, HERC5, HIRA, HK1, HLA-A, HLA-B, HLA-C, HLA-DPA1, HMGA2, HNRNPH1, HNRNPK, HRAS, HRG, HSF1, HSP90AA1, HSP90AB1, HSP90B1, HSPA4, HSPA8, HSPG2, HUWE1, ICAM1, IDH1, IDH2, IDO1, IFI27, IFIH1, IFIT2, IFIT3, IFIT5, IFITM3, IFNAR1, IFNAR2, IFNG, IFNW1, IGF2, IGF2R, IL13, IL1B, IL6, IL7R, ILK, INHBE, INS, IQGAP1, IRF1, IRF3, IRF4, IRF7, IRS1, ISG15, ITCH, ITGA1, ITGA11, ITGA2, ITGA3, ITGA4, ITGA5, ITGA6, ITGA8, ITGAV, ITGAX, ITGB1, ITGB2, ITGB3, ITGB5, ITSN1, ITSN2, JAK1, JUN, KARS1, KDR, KHSRP, KIT, KNG1, KRAS, KRT19, KTN1, LDB3, LDHB, LGALS3, LIPC, LPA, LPL, LRP2, LRRK2, LYN, M6PR, MAP1B, MAP2K4, MAP3K7, MAPK1, MAPK10, MAPK14, MAPK3, MAPK8, MAPRE3, MCF2, ME1, MEN1, MGLL, MME, MMP1, MMP13, MMP9, MPO, MRPL13, MSN, MT-CO2, MX1, MX2, MYBPC1, MYC, MYD88, MYH10, MYH11, MYH7B, MYH9, MYL1, MYL11, MYL2, MYL4, MYL6, MYL9, MYLIP, MYLK, MYO1F, MYO6, MYOCD, MYOF, MYOG, MYOM2, NCAM1, NCBP1, NCKAP1L, NCSTN, NEDD4, NEDD8, NFKB1, NGF, NGFR, NIT2, NME1, NME1-NME2, NOS2, NOS3, NOTCH1, NOTCH4, NPSR1, NT5E, NTRK1, OAS1, OASL, OCRL, OLA1, ORM1, ORM2, P4HB, PAFAH1B1, PAK1, PAK2, PARD6A, PARK7, PARP14, PCSK9, PDE6D, PDGFRA, PDGFRB, PECAM1, PEX5, PGM5, PIK3C2A, PIK3CA, PIK3R1, PKM, PLAUR, PLCG1, PLEC, PLG, PLIN2, PLS3, PML, PNLIP, PNPLA2, POLR2E, PPARA, PPARGC1A, PPIL3, PPP1CA, PPP1CB, PRCP, PRKACB, PRKN, PSMA7, PSMB2, PSMB8, PSMC2, PSMD1, PSMD14, PTEN, PTGES3, PTGS1, PTGS2, PTK2, PTK2B, PTPN2, PTPRC, PXN, QSOX1, RAB5C, RAB7A, RAC1, RAC2, RACK1, RAP1B, RASSF5, RBBP6, RBM8A, RCN1, RELA, RETN, RHOA, RHOB, RHOC, RIGI, RND1, RND3, RNF213, ROCK1, ROCK2, RPN2, RPS27A, RPS3, RSAD2, RUNX2, S100A4, SCCPDH, SCFD1, SDC1, SDC4, SERPINE1, SF1, SH3GL2, SIRT1, SLC27A2, SLC2A8, SLC7A11, SLC9A3, SMAD4, SMN2, SMTN, SMURF1, SNAI1, SNAI2, SNAP25, SNAP91, SNX1, SNX2, SNX3, SNX5, SNX9, SOCS1, SOCS3, SOD1, SORBS1, SOX2, SP1, SP100, SPHK1, SPTAN1, SRC, SRSF11, SRSF9, STAT1, STAT3, STAT4, STRAP, STUB1, SUMO1, SYT1, TACR1, TALDO1, TBX21, TF, TFRC, TGFB1, TGFB2, TGFB3, TGFBR2, THY1, TIAM1, TIMP1, TIMP2, TKTL1, TLN1, TLR3, TLR4, TNF, TNNI3, TNS1, TOLLIP, TP53, TPI1, TPM4, TRAF3, TRAIP, TRIM2, TRIM21, TRIM25, TRIM63, TSG101, TUBB6, TYMS, UBA1, UBA52, UBA6, UBAC1, UBB, UBC, UBE3A, UBE3C, UBQLN2, UBR4, USP14, USP18, USP5, UTRN, VAMP8, VCL, VEGFA, VHL, VIM, VLDLR, VNN1, VPS29, VTN, WAS, WASL, WDR3, WDTC1, WNT5A, WWP1, YBX1, ZYX

Column: jci-134-170953-s120.xlsx-1482-HIST1H4C
Genes (1477): A2M, AASDH, AASDHPPT, ABCA1, ABCD1, ABCE1, ABHD6, ABI1, ABI2, ABI3, ABI3BP, ABL1, ACAA1, ACADM, ACAN, ACAT2, ACE, ACOX1, ACOX2, ACRV1, ACSBG1, ACSBG2, ACSL1, ACSL3, ACSL4, ACSL5, ACSL6, ACTA1, ACTA2, ACTB, ACTG1, ACTG2, ACTN1, ACTN2, ACTN4, ACTR2, ACVR2A, ACVR2B, ADA, ADA2, ADAM10, ADAM17, ADAM9, ADAMTS4, ADAR, ADCY10, ADCY4, ADCY7, ADCYAP1, ADD2, ADGRL1, ADGRL2, ADIPOQ, ADM, ADORA1, ADORA2A, ADORA3, ADSS1, ADSS2, AFP, AGER, AGK, AGPS, AGRN, AGT, AGTR1, AGXT, AGXT2, AHNAK, AHR, AHSG, AIF1, AK1, AK4, AK5, AKAP9, AKR1A1, AKR1B1, AKR1B10, AKT1, AKT2, ALB, ALDH18A1, ALDH2, ALDOA, ALOX5AP, ALPL, AMACR, AMH, ANAPC1, ANAPC11, ANG, ANGPT1, ANGPT2, ANGPTL4, ANK2, ANK3, ANKRD45, ANLN, ANPEP, ANXA1, ANXA5, ANXA7, AP3B1, APBB1IP, APEX1, APLP1, APLP2, APOA1, APOB, APOE, APP, APRT, AQP4, AR, ARAF, ARF1, ARF3, ARF5, ARF6, ARG1, ARHGAP10, ARHGAP45, ARHGAP5, ARHGDIA, ARHGEF10, ARHGEF15, ARHGEF28, ARHGEF6, ARHGEF7, ARID1A, ARPC1A, ARPC3, ARPC5, ASB10, ASB4, ASB9, ASNS, ASS1, ASTL, ATF3, ATG12, ATG5, ATG7, ATIC, ATM, ATN1, ATP13A2, ATP5F1A, ATP5PB, ATP5PO, ATP6V0C, ATP8A1, ATR, ATXN2, AURKA, AURKB, AVP, AVPR1B, AXL, B2M, B3GAT1, BACE2, BAG3, BAMBI, BBS9, BCAR1, BCAT1, BCKDHA, BCL2A1, BCL2L1, BCL7C, BDNF, BECN1, BGLAP, BGN, BIN1, BLK, BMAL1, BMP15, BMP2, BMP4, BMP7, BMPR1A, BPGM, BRCA1, BRCA2, BST1, BST2, BTK, BUB1B, C1QBP, C3, C3AR1, C4A, C5AR1, CABIN1, CACNA1A, CACNA1B, CACNA1C, CALB2, CALCA, CALD1, CALM1, CALM3, CALR, CAMK2A, CAMK2B, CAMK2D, CANT1, CAP2, CAPZB, CARD11, CARM1, CASP3, CASP8, CAT, CAV1, CAV3, CBFB, CBL, CBLB, CBLC, CCDC88A, CCL11, CCL13, CCL16, CCL19, CCL2, CCL20, CCL25, CCL27, CCL5, CCNA2, CCND1, CCND2, CCR10, CCR5, CCR7, CCRL2, CCT4, CD14, CD19, CD1A, CD27, CD28, CD2BP2, CD33, CD34, CD38, CD3G, CD40, CD40LG, CD44, CD53, CD59, CD63, CD68, CD80, CD86, CD9, CDA, CDC20, CDC25A, CDC42, CDC5L, CDH1, CDH2, CDH23, CDH5, CDK1, CDKN1A, CDKN1B, CDKN2A, CDX2, CEACAM1, CEBPD, CEL, CELF3, CENPV, CFL1, CFTR, CHAD, CHD7, CHEK1, CHGA, CHI3L1, CHL1, CHRM1, CHRM2, CHST11, CHSY1, CHSY3, CIT, CKB, CKM, CLCA1, CLPS, CLPX, CLTA, CLTC, CLU, CMPK2, CNN2, CNN3, CNR1, CNR2, COG2, COL11A1, COL1A1, COL1A2, COL2A1, COL3A1, COL4A5, COL6A1, COMMD1, COMMD3-BMI1, COPS5, CORT, COX6C, COX8A, CPE, CPT1C, CR2, CRBN, CREB1, CREBBP, CRK, CRKL, CRP, CRTAM, CRTAP, CRTC2, CRTC3, CRY1, CS, CSF1, CSF2, CSF3, CSF3R, CSNK2A1, CSPG4, CST3, CTBP1, CTCF, CTH, CTLA4, CTNNB1, CTNND1, CTRB1, CTSA, CTSC, CTSL, CTSV, CTTN, CUL4A, CX3CL1, CXCL1, CXCL10, CXCL11, CXCL12, CXCL2, CXCL3, CXCL6, CXCL8, CXCR2, CXCR4, CXCR5, CYBA, CYBB, CYFIP1, CYP1B1, CYP27B1, CYSLTR2, DAB1, DAB2, DAND5, DAO, DBN1, DBNL, DCC, DCK, DCN, DCTN1, DCTPP1, DDB1, DDX3X, DDX56, DDX60, DECR1, DECR2, DGAT1, DGAT2, DGKH, DGKZ, DGUOK, DHX8, DHX9, DIABLO, DICER1, DISC1, DLG1, DLG2, DLG4, DMD, DNAJC3, DNM1, DNM2, DNM3, DNMT1, DNTT, DOCK1, DOCK2, DOCK4, DPP4, DPP7, DPT, DPYSL2, DRC2, DSE, DSPP, DTX3L, DUT, DVL2, DYNC1H1, DYNLL1, DYNLL2, DYNLT1, DYSF, ECE1, EDN1, EEA1, EEF1A1, EEF1G, EFNB2, EGF, EGFR, EGR1, EHBP1, EIF2AK2, EIF3A, EIF3L, EIF3M, EIF4A1, EIF4A3, EIF4E, EIF4G3, ELANE, ELAVL1, ELAVL4, ELMO1, ELN, ELOB, ELOC, ENG, ENO2, ENO3, ENPP1, ENPP3, ENTPD1, ENTPD3, ENTPD6, EP300, EP400, EPAS1, EPCAM, EPHA2, EPHA4, EPHB2, EPO, EPRS1, EPS15, EPS8, ERBB2, ERBB4, ESR1, ETFA, EXOSC10, EZH2, EZR, F10, F13A1, F13B, F2, F2R, F2RL2, F3, F5, F8, FA2H, FABP5, FADD, FAP, FASN, FBN1, FBXL4, FBXL5, FBXO11, FBXO32, FBXO7, FBXW11, FBXW7, FBXW9, FCER1G, FCGR1A, FGA, FGF2, FGF23, FGF8, FGFR1, FGFR3, FGG, FKBP1A, FKBP2, FKBP4, FKBP5, FLNA, FLNB, FLNC, FLT3, FLT4, FMN1, FMR1, FN1, FNBP1, FNDC5, FOS, FOSB, FOSL1, FOXM1, FOXO3, FOXP3, FPR1, FPR2, FSCN1, FST, FSTL1, FSTL3, FSTL5, FTCD, FTH1, FUCA2, FURIN, FUS, FXR1, FYB1, FYN, GABBR2, GAD1, GAD2, GADD45B, GAK, GAN, GAP43, GAPDH, GAPVD1, GART, GAST, GATA2, GATA3, GATA4, GATA6, GBA1, GBF1, GCG, GCH1, GDE1, GDI2, GFAP, GGCT, GGH, GIPC1, GIPR, GIT1, GJA1, GK, GK2, GLDC, GLRX3, GLUD2, GMPS, GNA13, GNA14, GNAI1, GNAI3, GNAO1, GNB1, GNB4, GNG10, GNG11, GNG13, GNG3, GNG8, GNRH1, GNRHR, GNS, GOLT1B, GOT1, GOT2, GP1BA, GP5, GP6, GP9, GPC3, GPD1, GPER1, GPNMB, GPR17, GPR183, GPR55, GPT, GPX1, GRB2, GREM1, GRIA1, GRIA2, GRIN1, GRIP1, GRM1, GRM5, GRM8, GSK3B, GSR, GSS, GSTM5, GSTP1, GTF2F1, GUCY2F, GUK1, GZMA, H1-0, H1-3, H2AX, H2BC21, H3-3B, H4C6, H6PD, HAL, HCK, HDAC1, HELZ2, HERC5, HGS, HIBCH, HIF1A, HIF3A, HIRA, HK1, HLA-A, HLA-B, HLA-C, HLA-DPA1, HLA-DQB1, HLA-DRA, HMGA2, HMGCL, HNRNPH1, HNRNPK, HRAS, HRC, HRG, HSF1, HSP90AA1, HSP90AB1, HSP90B1, HSPA1A, HSPA4, HSPA5, HSPA6, HSPA8, HSPD1, HSPG2, HUWE1, IAPP, IBSP, ICAM1, IDH1, IDH2, IDH3A, IDH3G, IDO1, IDO2, IFI27, IFIH1, IFIT2, IFIT3, IFIT5, IFITM3, IFNA10, IFNAR1, IFNAR2, IFNG, IFNL3, IFNW1, IFT54, IGF1, IGF1R, IGF2, IGF2BP1, IGF2R, IKBKB, IKBKG, IL10, IL12A, IL13, IL15, IL17A, IL1B, IL2, IL21, IL2RB, IL4, IL5, IL6, IL6ST, IL7R, ILK, IMPDH1, IMPDH2, INA, INHBE, INS, IQGAP1, IRAK1, IRF1, IRF3, IRF4, IRF7, IRF9, IRS1, ISG15, ISLR, ITCH, ITGA1, ITGA11, ITGA2, ITGA2B, ITGA3, ITGA4, ITGA5, ITGA6, ITGA8, ITGA9, ITGAL, ITGAM, ITGAV, ITGAX, ITGB1, ITGB2, ITGB3, ITGB5, ITGB7, ITGB8, ITIH2, ITIH3, ITPA, ITPKB, ITSN1, ITSN2, JAG1, JAK1, JAK2, JAK3, JUN, JUNB, KALRN, KARS1, KCNA5, KCNN3, KDELR1, KDR, KEAP1, KHSRP, KIF17, KIF23, KIF3B, KIF9, KIT, KLF4, KLHL2, KLHL42, KLK3, KLKB1, KNG1, KRAS, KRT19, KSR1, KTN1, KYNU, L1CAM, LAMA1, LAMB1, LAMB2, LAMB3, LAPTM5, LATS2, LCP1, LDB3, LDHB, LEPR, LGALS3, LGALS3BP, LGALS4, LIF, LIFR, LIG1, LILRB1, LILRB3, LIN7C, LINGO1, LIPA, LIPC, LIPG, LOX, LOXL2, LPA, LPAR1, LPAR6, LPL, LRP2, LRP8, LRR1, LRRK2, LTV1, LUM, LY96, LYN, M6PR, MADCAM1, MAF, MAFB, MAG, MAP1B, MAP1LC3A, MAP2, MAP2K1, MAP2K2, MAP2K4, MAP2K7, MAP3K1, MAP3K5, MAP3K7, MAP4, MAPK1, MAPK10, MAPK14, MAPK3, MAPK8, MAPRE3, MAPT, MARCKS, MARK2, MCF2, MDK, MDM2, ME1, MECP2, MELTF, MEN1, MET, MFGE8, MGAM, MGLL, MIA3, MIF, MME, MMP1, MMP13, MMP14, MMP2, MMP3, MMP9, MOV10, MPO, MPZ, MRAS, MRC1, MRPL13, MRPL37, MSN, MSTN, MT-CO2, MTAP, MTDH, MTHFR, MTOR, MUC1, MX1, MX2, MYBPC1, MYC, MYCN, MYD88, MYH10, MYH11, MYH2, MYH7B, MYH9, MYL1, MYL11, MYL2, MYL3, MYL4, MYL6, MYL9, MYLIP, MYLK, MYO1F, MYO6, MYOC, MYOCD, MYOD1, MYOF, MYOG, MYOM2, NAALADL1, NADSYN1, NAGLU, NAMPT, NANOG, NCAM1, NCBP1, NCBP2, NCF1, NCF2, NCKAP1L, NCR1, NCSTN, NDEL1, NDUFAB1, NEDD4, NEDD8, NEFL, NEFM, NES, NF1, NFATC1, NFATC2, NFKB1, NGF, NGFR, NHERF1, NID1, NIPBL, NIT2, NKX2-1, NKX2-5, NKX3-1, NLK, NME1, NME1-NME2, NME2, NME4, NME7, NMNAT2, NMRAL1, NOD2, NOLC1, NOS1, NOS2, NOS3, NOSIP, NOSTRIN, NOTCH1, NOTCH4, NOX1, NOX4, NPPC, NPSR1, NPY, NQO1, NR3C1, NRAS, NRG1, NRN1, NT5C2, NT5C3A, NT5E, NT5M, NTN1, NTRK1, NTRK2, NUP133, OAS1, OASL, OAT, OCRL, ODC1, OLA1, OLIG2, OLR1, OPRM1, ORM1, ORM2, OSM, OVOL2, P2RY11, P2RY14, P4HB, PAFAH1B1, PAH, PAICS, PAK1, PAK2, PAK4, PARD6A, PARK7, PARP14, PARP9, PC, PCSK9, PDE3A, PDE3B, PDE4A, PDE6B, PDE6D, PDE6G, PDE8B, PDGFB, PDGFRA, PDGFRB, PEBP1, PECAM1, PEX12, PEX5, PEX7, PF4, PFN1, PFN2, PGK1, PGM5, PGR, PHGDH, PHYH, PIH1D1, PIK3C2A, PIK3CA, PIK3CG, PIK3R1, PIK3R2, PIK3R3, PINK1, PKM, PKN1, PLA2G12B, PLA2G1B, PLA2G6, PLAU, PLAUR, PLCB1, PLCB2, PLCB3, PLCB4, PLCG1, PLCG2, PLCH1, PLEC, PLG, PLIN1, PLIN2, PLK1, PLS1, PLS3, PML, PNLIP, PNPLA2, PNPLA3, POLR2E, POLR2I, POLR2K, POLR3C, POSTN, PPARA, PPARG, PPARGC1A, PPIL3, PPM1B, PPP1CA, PPP1CB, PPP2R1A, PPP2R2A, PPP2R5D, PPP3CA, PPP3R1, PPT1, PPT2, PRCP, PRDX1, PRDX6, PRKACA, PRKACB, PRKAR1A, PRKAR2A, PRKCD, PRKN, PRL, PRNP, PROC, PROKR2, PRPF3, PRSS1, PSAP, PSAT1, PSEN1, PSMA3, PSMA7, PSMB1, PSMB2, PSMB8, PSMB9, PSMC2, PSMD1, PSMD14, PSMD7, PSME3, PSMF1, PTEN, PTGER3, PTGES3, PTGS1, PTGS2, PTK2, PTK2B, PTPN11, PTPN2, PTPRC, PTPRZ1, PXN, PYGM, PYY, QPRT, QSOX1, RAB11A, RAB3IP, RAB5A, RAB5C, RAB7A, RAB8B, RAC1, RAC2, RAC3, RACGAP1, RACK1, RALA, RALB, RAP1A, RAP1B, RASGRF2, RASSF5, RB1, RBBP6, RBM8A, RBMS1, RBX1, RCN1, RDX, RELA, RELB, RELN, REM1, REN, RETN, RHOA, RHOB, RHOC, RIGI, RIN1, RND1, RND3, RNF115, RNF126, RNF213, RNF41, ROCK1, ROCK2, RPN2, RPS27A, RPS3, RPS6KA1, RRM1, RRM2, RSAD2, RSPRY1, RTN4R, RUNX1, RUNX2, RUNX3, S100A4, S100A6, S100B, SAA1, SAMSN1, SAP18, SAP30BP, SCCPDH, SCD, SCFD1, SCG2, SCGN, SCP2, SDC1, SDC2, SDC3, SDC4, SEMA3A, SEMA4B, SERBP1, SERPINA1, SERPINA10, SERPINB2, SERPINB6, SERPINC1, SERPINE1, SERPINE2, SERPINF1, SF1, SF3B3, SFN, SGCE, SGO1, SH3GL2, SHC1, SHH, SHMT2, SIRT1, SIRT2, SIRT3, SIRT4, SIRT6, SKP1, SKP2, SLC11A2, SLC27A1, SLC27A2, SLC2A3, SLC2A8, SLC30A8, SLC38A2, SLC5A1, SLC6A3, SLC7A11, SLC9A3, SMAD2, SMAD3, SMAD4, SMAD5, SMAD9, SMARCA4, SMARCB1, SMARCC2, SMN1, SMN2, SMTN, SMU1, SMURF1, SNAI1, SNAI2, SNAP25, SNAP91, SNCA, SNRPE, SNX1, SNX16, SNX2, SNX3, SNX4, SNX5, SNX6, SNX9, SOCS1, SOCS3, SOD1, SOD2, SORBS1, SORCS2, SORT1, SOS1, SOST, SOX2, SP1, SP100, SPARC, SPG7, SPHK1, SPI1, SPN, SPP1, SPTAN1, SPTB, SPTBN4, SRC, SREBF1, SRGN, SRSF11, SRSF9, SST, SSTR2, STAT1, STAT3, STAT4, STAT6, STING1, STK11, STMN2, STRAP, STRN, STUB1, SUCNR1, SUFU, SUMO1, SUN2, SYK, SYNCRIP, SYNM, SYP, SYT1, TAC1, TACR1, TACR3, TAGLN, TALDO1, TAPBPL, TAS2R60, TBX1, TBX21, TCAP, TCF7L2, TEK, TET1, TF, TFPI2, TFRC, TGFB1, TGFB1I1, TGFB2, TGFB3, TGFBR2, TGM2, TGOLN2, TH, THBD, THBS1, THBS2, THOC3, THPO, THY1, TIAM1, TIMP1, TIMP2, TIMP3, TKFC, TKTL1, TLE3, TLE4, TLL2, TLN1, TLN2, TLR2, TLR3, TLR4, TMEM38B, TMOD1, TMOD3, TMOD4, TNF, TNFAIP6, TNFRSF1B, TNFRSF8, TNFRSF9, TNFSF11, TNFSF13, TNNI3, TNNT2, TNS1, TNXB, TOLLIP, TP53, TPI1, TPM4, TRAF3, TRAF3IP3, TRAF6, TRAIP, TRAPPC6B, TRIM2, TRIM21, TRIM25, TRIM33, TRIM37, TRIM63, TRIM72, TRIO, TRPV1, TSC1, TSC2, TSG101, TTL, TUBA1A, TUBB3, TUBB4A, TUBB6, TWIST1, TWIST2, TXN, TYK2, TYMS, TYROBP, TYSND1, UBA1, UBA52, UBA6, UBAC1, UBB, UBC, UBE2D1, UBE2D2, UBE2D3, UBE2I, UBE2J1, UBE2K, UBE2L6, UBE3A, UBE3C, UBE4A, UBQLN2, UBR4, UCHL1, UCKL1, UPRT, USP14, USP18, USP25, USP5, UTRN, VAMP2, VAMP8, VASP, VCAM1, VCAN, VCL, VCP, VEGFA, VEGFC, VEGFD, VHL, VIM, VLDLR, VNN1, VPS29, VTN, VWF, WAS, WASF3, WASL, WDR3, WDTC1, WLS, WNT1, WNT16, WNT5A, WT1, WWP1, XCR1, XIAP, XPNPEP2, XYLT1, YBX1, YES1, YWHAE, YWHAH, YWHAZ, ZAP70, ZEB1, ZNFX1, ZP2, ZWINT, ZYX
